Paper: PMC9855719
Gene lists read by software from the paper's tables and supplementary files (Rummagene). Names were converted to human gene symbols, whatever the organism studied; row order is not kept.

Column: biomedicines-11-00015.nxml--Metabolized_by
Caption: CYPs [62]. Among the various CYP isoforms, CYP 3A4 was the most frequent one (**Table 2**)  Involvement of hepatic microsomal CYP isoforms in idiosyncratic DILI caused by various drugs as evaluated with RUCAM-CYP3A4CYP3A4/5CYP2E1CYP2C8CYP2C8/9CYP2C19CYP2C9CYP1A2CYP2D6CYP/NACYP2B6
Genes (8): CYP2C9 CYP2B6 CYP2C8 CYP2C19 CYP2E1 CYP3A4 CYP1A2 CYP2D6
